Paper: PMC10043447
Source: Rummagene, which extracts columns of genes from supplementary tables. Genes are given as human symbols even where the study used another organism, and not in the table's order.

Column: Table6.XLSX-diffARGs-difflncRNA_cor0_4p0_00-diffARGs
Caption: Click here for additional data file
Genes (34): IL6, PLAU, SPP1, CDH5, NOTCH1, VASH1, MMP14, CCN1, THBS2, VEGFD, ITGA5, TIMP2, ETS1, ANGPT1, TEK, DLL4, CXCL12, TIMP3, TGFB2, FLT4, TIE1, ANGPT4, TIMP1, PDGFB, PECAM1, ACE, FGF2, CD36, EFNB2, HGF, THBS1, FGFR2, ENG, VWF

Column: Table12.XLSX-ceRNASankeyInput-mRNA; Table11.XLSX-lncRNA-miRNA-mRNA-relation-mRNA
Caption: Click here for additional data file
Genes (103): WDTC1, MLEC, TMEM132B, VCPIP1, QKI, BAHD1, PPP1R9B, MIDEAS, GOSR1, NR2F2, AAK1, PRKCH, STRADB, NFAT5, PTCD1, GBA2, CCNT1, ESR1, RDX, EPHB2, GNA13, MAGI1, PRKCA, KLHL15, PARVB, SERTAD2, EIF5, SPRED1, EGR2, SP1, JAZF1, MTHFR, TSPAN14, TOP1, LIN7C, LMNB2, RAB11FIP1, ADIPOR2, NEK6, GOLIM4, H2AX, VGLL3, CLASP1, COL4A5, INAVA, SLC1A2, CRY2, YOD1, PLCD3, TET2, HIF1AN, SNTB1, C5orf24, PLXDC2, GUCD1, SSR1, MTDH, SATB2, HNRNPU, MBOAT1, MAX, SH3PXD2A, CCNT2, NF1, SLCO3A1, DR1, TGFBR2, SESN1, ARPC5, TP53, ABCB9, NRP1, AGPAT3, STK40, VPS53, TMEM33, NSUN4, MAP3K4, CMTM4, PDGFRB, RAP2C, HMGN3, TEAD1, MMP14, BCL2L11, RAB5B, CYB561D1, SLC8A1, LIN28A, POPDC1, MAPK14, ZNF217, PPARGC1A, CSF1R, ARHGEF26, CDKN1B, ACVR1B, FGFR1, ABHD2, ATP5MF-PTCD1, CDC42BPA, ZDHHC18, CREBZF

Column: Table3.XLSX-AngiogenesisGeneexprdiffSig-Symbol
Caption: Click here for additional data file
Genes (55): COL18A1, TIMP3, ITGAV, PECAM1, FLT4, ID1, ITGA5, NOTCH1, PLAU, KDR, EFNB2, ANPEP, ANG, CXCL12, TGFB2, SRC, HGF, ETS1, SPP1, VASH1, VEGFD, CDH5, ANGPT4, PTGS2, EGF, PDGFB, TGFA, IL6, TIMP1, MMP9, VWF, TEK, TYMP, PGF, THBS2, MMP14, ANGPT1, ENG, FGFR2, CCN1, IL1B, DLL4, CCL2, CEACAM1, CD36, ACE, THBS1, HIF1A, VEGFC, F3, FGF2, ECM1, MET, TIE1, TIMP2
